Paper: PMC2714159
Gene lists read by software from the paper's tables and supplementary files (Rummagene). Names were converted to human gene symbols, whatever the organism studied; row order is not kept.

Column: 1471-2407-9-224.nxml--Gene
Caption: Dalian, China according to the protocol supplied by the manufacturers. cDNA was synthesized from **1**  Primer sequences for RT-PCRMMP-2MMP-7MMP-9MT1-MMPSFRP5GAPDH
Genes (6): SFRP5, MMP14, MMP9, MMP2, MMP7, GAPDH
